Gene lists read by software from the paper's tables and supplementary files (Rummagene). Names were converted to human gene symbols, whatever the organism studied; row order is not kept.

Genes (8): CD44, CCL3, GLG1, CCL4, SELP, ICAM1, SELE, IL6
Column: srep28806.nxml--Gene
Caption: a 2% agarose gel and sequenced. Sequences of primers for RT-PCR are given in **Table 1**  List of mouse primer sequences used in quantitative PCR18SCCL3CCL4CD44ESL-1F4/80ICAM1IL-1αIL-1βIL-6iNosLy6GSELESELPTNF-α

Paper: PMC4921859
